Paper: PMC6700494
Gene lists read by software from the paper's tables and supplementary files (Rummagene). Names were converted to human gene symbols, whatever the organism studied; row order is not kept.

Column: main.nxml--Unnamed_0; mmc1.xlsx-Fig_1_DiB-Fig_1
Caption: the whole of the human amniotic fluid stem cell (hAFS) secretome (Fig. 1 and **Table 1**)  Cytokine and chemokine profiling of hAFS secretome obtained following following 24h 1% O2 hypoxic preconditioning and compared to normoxic conditions (Ctrl hAFS-CM)PAI-1IL-17αSDF-1αIL-11MIFIL-8IL-6OPNFGF-19MCP-1GDF-15
Genes (8): CCL2, FGF19, GDF15, IL11, IL6, MIF, SERPINE1, SPP1
